Paper: PMC11671685
Gene lists read by software from the paper's tables and supplementary files (Rummagene). Names were converted to human gene symbols, whatever the organism studied; row order is not kept.

Column: mmc1.xlsx-Sheet1-gene_A
Genes (9): ANXA4, ATF1, GBA3, GRK3, PALLD, PHGDH, PSD3, UST, ZNF385D

Column: mmc1.xlsx-Sheet1-gene_B
Genes (13): EWSR1, FHIT, GBA3, KCNH7, KCNIP4, KIAA1671, LINGO2, MYO18B, NOTCH2, NRG1, RPGRIP1L, SMAD3, SORBS1
